Paper: PMC4449363
Source: Rummagene, which extracts columns of genes from supplementary tables. Genes are given as human symbols even where the study used another organism, and not in the table's order.

Column: mmc7.docx-0-Gene
Caption: Supplemental Table 6
Genes (22): AIFM2 CFAP46 DLGAP2 DNMT1 FAM50B FBRSL1 GLIS3 HOXB3 KCNQ1 L3MBTL1 MEST NTM OBSCN OSBPL5 PRDM16 RB1 RHOBTB3 TMEM255B TRAPPC9 TRPM5 WDR27 ZNF331

Column: mmc3.docx-0-Gene_symbol; mmc3.docx-0-Gene_symbol_1
Caption: Supplemental Table 2
Genes (94): ACSF3 ADAMTS15 AGRN AKAP17A AKT1 ANO7 ARHGAP39 ARHGEF10L ASPSCR1 BAHCC1 BCAR1 BRF1 BSG C1orf159 CABLES2 CACNA1H CACNG1 CARD10 CBFA2T3 CDC34 CDC42BPG CFAP74 CHLSN COL18A1 COL6A1 CRAMP1 CSNK1G2 CTBP1 CTDP1 CXXC5 DHRSX DIDO1 DIP2C DNPEP EMILIN2 EXD3 FOXK1 GAS6 GMDS GMEB2 GNAS GTPBP6 HDAC4 IFT140 IGFALS INF2 INTS1 IQSEC1 JAK2 KIF26A KLHDC4 LRPAP1 MAD1L1 MAFK MCF2L MEGF6 MLF2 MSLN MTA1 MUC2 NACC2 NDUFA10 NDUFS7 OPRL1 PACS2 PIAS4 PLEC PLXNB2 PNPLA7 PPP2R3B PRDM16 PTPRN2 PTPRU QTGAL RB1 REXO1 SBNO2 SH3PXD2A SHANK3 SHC2 SHROOM2 SLC22A1 SMARCA4 SUGP1 TAOK2 TBC1D30 TBCD TERT THBS2 TRAPPC9 TRIM2 TSPAN4 WNK2 ZC3H3

Column: mmc4.docx-0-Gene_symbol
Caption: Supplemental Table 3
Genes (125): ABHD16B ADAM8 ADAMTS2 ADAP1 AGPAT3 AIFM2 AP3D1 ASPSCR1 AXIN1 BRSK2 C1orf159 CACNA1B CACNA1H CACNA1I CAMTA1 CAPN10 CAPN15 CARD9 CBFA2T3 CDC34 CELSR3 CEP170B CHRNA4 CHTF18 CLCN7 COL5A1 DENND2B DLGAP2 DLGAP3 DNAJB5 DNMT1 EXD3 F7 FAM50B FASN FBRSL1 FCSK FGF23 FGFR3 FLNA FLNB FOXK1 GAA GAS6 GNA11 GNAS GSE1 HELZ2 HHIPL1 INTS1 IQCE ITPRIP KCNQ2 KCNT1 KCTD5 KIF26B LAMA5 LHPP LRP5 LRRC8C MAD1L1 MAP2K2 MBD3 MDGA1 MLLT1 MORN1 MTHFSD MTMR3 NCLN NELFA NFATC1 NKD2 NSMF OBSCN OCA2 OR2B11 PCNT PDE6B PDE9A PFKL PGLYRP1 PHF21B PIEZO1 PIP5K1C PLCH2 PLCXD1 PLXNB2 PPP2R3B PRDM16 PRMT2IP PTPRN2 REXO1 RFX2 RPH3AL RPS6KA2 SBNO2 SCARF1 SCRIB SDK1 SFMBT1 SIK1 SIPA1L3 SLC12A7 SLC9A3 SMARCA4 SPTBN2 ST8SIA3 TAFA5 TBC1D9B TCF25 TCF3 TELO2 TMEM170A TMEM184A TMEM240 TMEM255B TOLLIP UBE2I UBE2J2 VAV2 WDR27 ZBTB17 ZFR2 ZNF331 ZNF831
